Paper: PMC10510164
Source: Rummagene, which extracts columns of genes from supplementary tables. Genes are given as human symbols even where the study used another organism, and not in the table's order.

Column: 40104_2023_909_MOESM1_ESM.docx-0-Main_genes_near_the_region_b
Caption: testis [7, 25–27]. A decision was ultimately made to include ten miRNAs for quantification: bta-miR-**1**  Additional file 1. Characteristics of miRNA candidates in bovine. aInformation extracted from TargetScan website (last accession 13/04/2023): https://www.targetscan.org/vert_71/. bInformation extracted from: http://genome-euro.ucsc.edu/, assembly Apr. 2018 (ARS-UCD1.2/bosTau9)
Genes (5): CUEDC2, DLEC1, ERRFI1, GPC5, TNFAIP2

Column: 40104_2023_Article_909.nxml--Unnamed_0
Genes (18): OCA2, PSMD1, RPS13, RPS15, RPS16, RPS17, RPS18, RPS19, RPS20, RPS21, RPS23, RPS24, RPS25, RPS26, RPS27, RPS28, RPS29, RPS5

Column: 40104_2023_909_MOESM4_ESM.xlsx-bta-miR-138-Ortholog_of_target_gene
Caption: Additional file 4. Target transcripts of the miRNAs candidates associated to fertility potential (bta-miR-138) or sperm function (bta-miR-7, bta-miR-19b, and bta-miR-26a). Information was extracted from TargetScan website (last accession 13/04/2023): https://www.targetscan.org/vert_71/
Genes (651): AAK1, ACVR2A, ACVR2B, ADAMTS5, ADCYAP1R1, ADGRA2, ADGRL1, ADGRL3, ADRA2A, AEBP2, AFF1, AFF3, AGO1, AGO4, AHCYL2, AHDC1, AKAP11, AKAP13, AMMECR1, ANK1, ANKFY1, ANKRD13B, ANKRD54, ANO10, APH1A, APPBP2, ARFGEF2, ARFGEF3, ARGLU1, ARHGAP32, ARHGAP35, ARHGEF3, ARHGEF39, ARHGEF40, ARL5B, ARRB1, ARRDC3, ASXL2, ASXL3, ATCAY, ATG4A, ATG5, ATG7, ATG9B, ATP11C, B3GNT4, BACE2, BAG1, BAZ1B, BAZ2B, BCKDK, BCL9L, BHLHE40, BLTP3A, BNIP3L, BPNT2, BRI3BP, BTG1, BYSL, C6orf47, CACNA2D1, CACUL1, CADM1, CALML4, CALN1, CAMK2B, CAMK2N1, CAMTA2, CARHSP1, CASTOR2, CBX5, CCAR2, CCDC107, CCDC186, CCDC85C, CCNE1, CCNL2, CCNYL1, CD2AP, CDK14, CDK19, CDK6, CEP57L1, CFAP157, CHD6, CHERP, CHMP7, CHST10, CIZ1, CLCN2, CLIP1, CLMP, CLN5, CLNS1A, CLOCK, CLVS1, CNOT6L, CNOT8, COL4A2, COQ8B, COTL1, CPEB4, CREB1, CREB3L2, CSGALNACT2, CSRNP1, CTDSPL2, CTSH, CYB5R1, DAAM2, DACH1, DAPK2, DCBLD2, DCP1A, DCUN1D4, DCX, DEK, DENND1A, DESI2, DGKE, DHCR7, DHDDS, DLG3, DLST, DMRT2, DNAAF19, DNAJB6, DNMT3A, DPY19L1, DTX1, DTX4, E2F3, EBF1, EBF2, EDC3, EEF1AKMT3, EFNB3, EGFR, EIF3J, EIF4EBP1, EIF4EBP2, ELF2, ELMOD3, EMB, ENC1, ENG, ENOX2, ENTPD1, EPHA8, ERBB4, ERI1, EVC, EXT1, EZH2, FABP3, FAM107B, FAM169A, FAM219B, FAM222B, FBXO10, FBXO41, FEM1C, FERMT2, FGF10, FLNB, FMNL3, FOSL2, FOXC1, FOXD1, FOXE1, FOXP4, FRMD4A, FRMPD3, FRS2, FSD1, GABRB1, GAS7, GATAD2A, GATAD2B, GBA1, GBX2, GFRA1, GGCX, GINS2, GIT1, GJA5, GK5, GLCCI1, GLTP, GM2A, GMPPB, GNAI2, GNG2, GPHN, GPR135, GPR158, GPR3, GPRIN3, GRHPR, GRID1, GRIN2B, GTPBP1, H2AX, H3-3B, H6PD, HDAC4, HIF1A, HIF1AN, HIPK1, HIPK3, HK1, HMGA1, HMGXB4, HNF4A, HNRNPUL1, HOXA13, HOXD11, HOXD12, HRK, HS6ST3, HSPA4L, ID3, IER5L, IGF2BP1, IGLON5, ILDR2, ILRUN, IMPACT, ING1, INO80, IP6K1, IPMK, IPO8, IQSEC1, IQSEC2, JARID2, JAZF1, JMJD1C, JMJD8, JOSD1, KANK1, KAT6A, KAT6B, KBTBD4, KCNH1, KCNK3, KDELR2, KDM5A, KDM5C, KDM6B, KIAA0930, KIAA1217, KIF13A, KIF21B, KIF26A, KIRREL1, KLF11, KLF12, KLHL18, KMT2C, KMT5B, KPNA3, KREMEN1, L3MBTL3, LCMT2, LCOR, LENG8, LEPROT, LGI4, LHFPL3, LIMCH1, LIMS1, LIN52, LMAN1, LMAN2L, LNPEP, LONRF3, LRATD1, LSM14A, LY6H, LYN, LYPLA1, LZTS1, LZTS3, MACF1, MAML1, MANEAL, MAP2K7, MAP3K11, MAPK6, MAPKBP1, MARCHF1, MARCKS, MARK2, MATCAP2, MBTD1, MCTP1, MCU, MEGF11, MEX3A, MFAP3, MGAT5, MGAT5B, MICAL3, MIER2, MIER3, MIMS2, MINDY2, MINK1, MLLT6, MLXIP, MOCS1, MOGS, MON1B, MRAS, MSH6, MSI1, MTCL3, MTF2, MTUS2, MXD1, MXD4, MYO1C, NAPG, NBEA, NBR1, NCBP3, NCOA1, NCOA5, NEBL, NETO1, NEUROD1, NFAT5, NFE2L3, NFIA, NFIB, NFIX, NHERF1, NINJ1, NIPBL, NKAIN1, NKAPD1, NLGN2, NNAT, NOVA1, NOVA2, NPFFR1, NPPC, NPTX1, NR3C1, NRG2, NRM, NSFL1C, NSMF, NSUN3, NTM, NUP188, NXN, ODR4, ONECUT2, OSBP2, OTUD3, PABPC1L2A, PABPC1L2B, PAN3, PAPPA, PAQR3, PARP2, PARP8, PAX5, PCMTD1, PCNX1, PDE3A, PDE7B, PDIK1L, PDK1, PEDS1, PEDS1-UBE2V1, PEG10, PELI3, PER1, PER2, PHACTR4, PHB2, PHF21A, PHOX2B, PIP4K2C, PITPNM3, PLAGL2, PLD2, PLD5, PLEKHM1, PLEKHO2, PLXNA4, PLXNB2, PMVK, PODNL1, POLR1G, POPDC1, PPARD, PPARGC1A, PPARGC1B, PPIP5K1, PPM1A, PPM1L, PPP6R3, PROX1, PRP4K, PRPF40A, PRR3, PRRT4, PSD, PSD2, PSEN1, PSMF1, PTGFRN, PTP4A1, PTPMT1, PTPN11, PTPN4, PXK, PXMP4, QSOX1, RAB11A, RAB22A, RAB3GAP1, RAB3IL1, RALGPS1, RALY, RARA, RASSF8, RAVER1, RB1CC1, RBBP4, RBM28, RCAN2, RELCH, RELN, REPIN1, RETREG3, RHBDL3, RHOBTB2, RHOC, RIBC1, RIMS2, RIMS3, RIMS4, RMND5A, RNF150, RNF222, RNF24, RNF38, ROBO1, ROCK2, RORB, RPRD1B, RPS6KA1, RPUSD1, RRM1, RSF1, RTL6, RTN4RL2, RUVBL1, SAMD12, SATB1, SCAI, SCN1B, SCN3B, SCN8A, SCRN1, SCYL2, SDC3, SEC22A, SEH1L, SEMA4C, SEMA6A, SENP1, SEPTIN11, SERTAD4, SESN3, SETD6, SEZ6L2, SFMBT2, SFRP1, SFSWAP, SGTA, SH2B3, SH2D1B, SH3GL2, SHANK2, SHFL, SIM1, SIM2, SIN3A, SIRT1, SIX5, SLC10A7, SLC16A2, SLC17A7, SLC20A1, SLC22A23, SLC23A2, SLC30A1, SLC35F1, SLC36A2, SLC6A17, SLCO3A1, SLX4, SMG1, SMURF1, SNAP25, SNCAIP, SNCB, SNTB2, SNX30, SNX33, SOBP, SOCS5, SOCS6, SORBS2, SOX12, SOX4, SOX5, SOX9, SPEG, SPRED1, SQSTM1, SRGAP3, SRRM4, ST3GAL6, ST6GALNAC4, ST6GALNAC5, ST8SIA3, STAG1, STK16, STK4, STOX2, STRADA, STXBP5, STXBP6, SULF2, SV2A, SYNGR2, SYS1, SYT13, SZRD1, TAF10, TAOK1, TBL1X, TBL3, TCEAL3, TCF12, TCF4, TEAD1, TENM1, TENM4, TENT4B, TERF2, TET2, THAP11, THRA, THRAP3, THRB, THSD4, TIMP4, TIPARP, TJP1, TLX1, TMEM181, TMEM198, TMEM231, TMEM37, TMEM38B, TMEM40, TMOD2, TMTC4, TNFAIP8, TNIK, TNRC6B, TP53INP2, TRAM2, TRIM62, TRIM66, TRIP11, TRPC5, TRPC7, TRPS1, TSPAN31, TSR1, TTLL12, TUBB6, UBE2Q1, UBE2R2, UBE2V1, UBP1, UNC5A, UNC5D, UPF2, USP10, USP14, USP39, USP47, USP49, VANGL1, VAPB, VDAC2, VEZF1, VGLL3, VIM, VPS26A, VPS53, VSIR, VSTM2L, VWC2L, WDR55, WEE1, WNK2, WNT9A, WWC1, XRN1, YIPF5, YPEL4, YWHAH, ZBTB20, ZBTB4, ZBTB44, ZBTB47, ZBTB8A, ZC3H7B, ZCCHC14, ZER1, ZFAT, ZFHX3, ZFP36L2, ZFP41, ZFPM2, ZKSCAN4, ZMIZ1, ZMYND11, ZNF148, ZNF226, ZNF275, ZNF282, ZNF292, ZNF385A, ZNF584, ZNF704, ZNF74, ZNF746, ZNF784, ZRANB1

Column: 40104_2023_909_MOESM4_ESM.xlsx-bta-miR-7-Ortholog_of_target_gene
Genes (519): ABI2, ADCY9, ADGRA2, ADGRL2, ADRA2B, AGPS, AKT3, ALG9, AMBRA1, AMD1, ANKFY1, ANKRD12, ANKRD28, ARF4, ARID2, ARID4A, ARIH1, ARL6IP1, ARRB1, ASXL1, ATG4A, ATG7, ATP2B2, ATXN1, ATXN7, BACE1, BASP1, BCL2L1, BCORL1, BCR, BICRA, BLOC1S4, BMPR2, BRCA1, BTN2A1, BTN2A2, C1QTNF3, C1orf21, C20orf144, C5orf22, CA7, CACNB4, CACNG7, CADM1, CADM3, CALR, CALU, CAMK2D, CAND1, CAPZA1, CCDC186, CCDC43, CCDC80, CCL16, CCNP, CCNT2, CCSER2, CCT4, CDC73, CDH20, CDKL1, CELSR1, CENPO, CERT1, CFAP263, CGGBP1, CHAMP1, CHRM2, CHSY3, CKAP4, CLASP2, CLEC1B, CLIP3, CMC1, CNN3, CNNM4, CNOT7, CNOT8, CNPPD1, COL1A2, COL2A1, COXFA4, CPEB2, CREBRF, CRK, CRLS1, CRY2, CSMD1, CSMD3, CTDSP2, CTDSPL, CTDSPL2, CTSB, CUL5, CYTH3, DACH1, DERL2, DGKD, DHCR24, DIRAS1, DNAH3, DNAJC5, DNAL1, DNMT3A, DPP8, DPYSL2, DST, ECSIT, EEF1AKMT3, EGR3, EHD1, EIF2B2, EIF4E, ELAVL3, ELFN2, ELOC, ELOVL7, ENAH, ESRRG, EVI2B, FAM120A, FAM131B, FAM168A, FAM168B, FAM53C, FBXL7, FGFR4, FLRT2, FMC1-LUC7L2, FNDC4, FOXI1, FOXN3, FRMD4B, FSAF1, FXR1, G3BP2, GABBR1, GABRA1, GAL3ST3, GALNT3, GATA6, GATAD2B, GGA2, GGT7, GINS3, GJC1, GLG1, GLI3, GLRA3, GMEB1, GOLGB1, GPBP1, GPR61, GPSM2, GRAMD1B, GRIN2A, GRIN2B, GRK5, GSE1, GSPT1, HAP1, HBP1, HCN1, HCN4, HDAC7, HDLBP, HECTD3, HECW2, HERPUD2, HIP1, HMGB3, HNRNPUL1, HNRNPUL2, HPCAL4, HS3ST5, HYCC2, IDE, IDS, IFT56, IGF1R, IGLON5, IGSF8, IKBKE, IL1RAPL1, IMP4, ING2, INSIG2, IPO11, IPO7, IRS1, IRS2, ITGA9, ITGB8, ITPKC, JADE1, KBTBD2, KCNB1, KCNJ2, KDM3B, KDM6B, KDM7A, KEAP1, KIF13A, KIF16B, KLF12, KLF13, KLF4, KLHL14, KLHL28, KMT2A, KMT2D, KMT5A, KPNA6, KSR1, LIF, LIPT2, LPP, LRRC40, LRRC8B, LRTM2, LSM12, LTN1, LUC7L2, MAFG, MAFK, MAP1B, MAPK10, MAPK1IP1L, MAPK4, MAPKAP1, MARF1, MAU2, MBD2, MCC, MED12L, MED13L, MEGF9, MEMO1, MIER2, MIOS, MIS12, MKNK1, MOB1B, MPZL3, MRGBP, MTARC1, NAA60, NAIF1, NDFIP2, NDST1, NECAB1, NFAT5, NFATC2, NFATC2IP, NFIA, NFIB, NFIC, NIPAL3, NLGN2, NLRX1, NOL7, NOTCH3, NOVA2, NR1H2, NR2C1, NR4A3, NR6A1, NREP, NUCKS1, NXT2, ODF2L, OGT, ONECUT2, OR11A1, ORAI1, OSBPL11, OST4, OTUD7A, OXR1, PABPN1, PACSIN1, PAFAH2, PAK2, PAN2, PAPPA, PARD6B, PARVA, PATL1, PAX6, PBX3, PCDH1, PCGF5, PDE4A, PDE4B, PDE4D, PER2, PFN2, PHACTR4, PHAF1, PHF21A, PHOX2B, PIAS1, PICALM, PIGH, PIK3CB, PIK3CD, PIM1, PITPNA, PKIA, PLAG1, PLCB1, PLEC, PLXNA1, POGK, POLE4, POLH, POU5F1B, POU6F1, PPARGC1B, PPFIA3, PPP1R2, PPP4R1, PRKAA2, PRKCB, PRMT2, PRPF4, PRR13, PRXL2A, PSEN1, PSME3, PTAR1, PTGFRN, PTPMT1, PURB, PYURF, RAB11FIP4, RAB11FIP5, RAB4A, RAB5B, RAB5IF, RABEP1, RAD54L2, RAF1, RAPGEF4, RASL11B, RB1, RBBP4, RBFOX1, RBFOX3, RBM18, RBMS1, RBMS3, RELA, RELB, REST, RGS7BP, RIMKLA, RIPPLY3, RNF141, RNF144A, RNF150, RNF19B, RNF20, RNF24, RPS6KB1, RRAS2, RSBN1, RSBN1L, RSPRY1, RYBP, RYK, S100A2, SACK1B, SATB1, SCRN2, SCRT1, SEC23IP, SEMA4C, SEMA6D, SERP1, SERTAD3, SGK1, SH2D5, SHANK2, SHANK3, SHISA6, SIX4, SLC16A10, SLC22A23, SLC25A16, SLC35A5, SLC35E4, SLC38A2, SLC38A4, SLC39A2, SLC4A4, SLC4A5, SLC5A3, SLC6A9, SLC8A3, SMARCD1, SMG1, SMG6, SMYD5, SNCA, SOCS2, SOCS7, SOX6, SP1, SPAG9, SPATA2, SPOPL, SPSB1, SPTY2D1, SRC, SRGAP2, SRI, SRSF1, SSBP2, STIM2, STIMATE, STK11, STOX2, STRN, STRN3, STX5, SURF4, SUSD6, SYNJ2BP, SZT2, TAB2, TADA2B, TAFA1, TAL1, TBC1D30, TCERG1, TCF12, TCF21, TCF4, TDRP, TFRC, TGFBR2, TGIF2-RAB5IF, TLCD2, TMED1, TMED9, TMEM120B, TMEM164, TMEM178B, TMEM218, TMEM65, TNK2, TNRC6A, TNRC6B, TP53INP2, TRIM33, TRIM67, TRIP11, TRMT13, TRMT9B, TRPM7, TSPOAP1, TTC16, TYW2, U2SURP, UBE2D3, UBE2G1, UBE2K, UBE3A, UBLCP1, UBXN2B, UHMK1, ULK2, USF3, USP48, USP9X, VCF1, VCL, VDAC3, VMA21, VPS26A, VTI1A, WAPL, WASF3, WDR47, WDR82, WDTC1, WIPF2, WNT2B, WWP1, XIAP, XPO7, XPR1, YOD1, ZBTB20, ZBTB22, ZBTB3, ZBTB38, ZBTB7C, ZC3H4, ZDHHC23, ZFHX3, ZFP82, ZFP91, ZHX3, ZMAT2, ZMIZ1, ZNF148, ZNF212, ZNF24, ZNF385B, ZNF395, ZNF488, ZNF593, ZNF609, ZNF652, ZNF704, ZNF75A, ZNF805

Column: 40104_2023_909_MOESM4_ESM.xlsx-bta-miR-19b-Ortholog_of_target_gene
Genes (1224): AAK1, ABCA1, ABCB7, ABCD3, ABHD5, ABR, ACBD5, ACER2, ACP1, ACSL4, ACTN1, ADAM12, ADAMTS17, ADAMTS18, ADAMTS20, ADCY9, ADD3, ADGRL2, ADGRL3, ADIPOR2, ADNP, ADRB1, ADSS2, AEBP2, AFF1, AFTPH, AGO1, AGO2, AGO3, AGPAT5, AIDA, AK4, AKAP1, AKT3, ALG14, ALG2, AMMECR1L, ANGPTL1, ANKIB1, ANKRD12, ANKRD13C, ANO1, ANO3, ANXA7, APOLD1, APPL1, AR, ARAP2, ARFGEF1, ARFGEF3, ARFIP1, ARHGAP1, ARHGAP11A, ARHGAP12, ARHGAP35, ARHGAP5, ARHGEF12, ARHGEF26, ARID1A, ARID5B, ARK2C, ARK2N, ARL8A, ARMC8, ARPP19, ARRDC3, ARRDC4, ASAP2, ASB7, ASIC4, ASXL2, ATF2, ATG14, ATG16L1, ATG4D, ATP10A, ATP11A, ATP2A2, ATP2B2, ATP2C1, ATRX, ATXN1, ATXN1L, ATXN7, ATXN7L1, AZI2, AZIN1, B3GALNT2, B3GALT5, B4GALT2, B4GALT5, BACE1, BAMBI, BARHL2, BCAS3, BCL2L11, BCL3, BEND3, BEND4, BICD1, BLCAP, BLTP3B, BMF, BMP2K, BMP3, BMPR2, BNC2, BNIP2, BOD1L2, BPTF, BRD10, BRWD1, BRWD3, BSN, BTAF1, BTBD7, BTF3L4, BTG1, C11orf96, C22orf31, C2orf42, C3orf70, C5orf24, CA8, CAB39, CACNA1C, CACUL1, CADM2, CADM4, CALD1, CALM1, CAMSAP1, CAMSAP2, CAND1, CAPRIN1, CAPRIN2, CARD10, CARMIL1, CAST, CASTOR1, CASTOR2, CASZ1, CBFA2T2, CBFB, CBLB, CBLN2, CBX6, CBX7, CC2D1A, CCDC126, CCDC152, CCDC177, CCDC6, CCDC88A, CCER1, CCM2, CCN2, CCND1, CCND2, CCNL1, CCNT2, CCSER2, CD164, CDC42BPA, CDC42BPB, CDC73, CDH11, CDH20, CDK13, CDK19, CDS1, CELF1, CEP170, CEP350, CEP55, CERT1, CFL2, CGN, CHD2, CHD5, CHEK1, CHIC1, CHL1, CHM, CHMP1A, CHMP4B, CHRNB2, CHST1, CHST7, CHSY1, CLCN2, CLCN6, CLIP1, CLIP4, CLOCK, CLTC, CLU, CLVS2, CNKSR2, CNOT4, CNOT6, CNOT6L, CNOT7, CNTFR, CNTNAP5, COL1A2, COQ10B, COQ6, CPD, CPEB1, CPEB3, CPEB4, CR2, CRACD, CRCP, CREBL2, CREBRF, CREBZF, CSE1L, CSF2RB, CSMD1, CSNK1G1, CSNK2A1, CSRNP3, CTDSPL2, CTSS, CYLD, DBN1, DCAF10, DCAF7, DCAF8, DCBLD2, DCP2, DCUN1D1, DCUN1D2, DCUN1D3, DCUN1D4, DDA1, DDHD1, DDHD2, DDI2, DDX3X, DDX3Y, DDX6, DENND1A, DENND4C, DGCR8, DGKE, DHRS3, DHX33, DHX40, DICER1, DIP2A, DIPK1A, DIRAS2, DLC1, DLG5, DLX1, DLX3, DMXL2, DNAAF9, DNAJA2, DNAJB1, DNAJB14, DNAJC16, DNAL1, DOCK10, DOCK3, DOCK4, DPYSL5, DRAM2, DSCAM, DSEL, DTNA, DUSP7, DUT, DYNC1LI2, DYNLL2, E2F8, EBF1, EBF2, EDARADD, EDNRB, EEA1, EEIG1, EFNA5, EFNB2, EFR3A, EGF, EGR3, EHBP1, EIF4A2, EIF4E, EIF4E3, EIF4G2, ELAPOR1, ELK3, ELK4, ELL2, ELMOD2, ELOVL5, EMC7, EMSY, ENAH, ENC1, ENPP5, ENTPD1, ENTPD4, EOGT, EPC1, EPC2, EPG5, EPHB3, EPHX4, EPN2, EPS15, ERBB3, ERBB4, EREG, ERO1B, ESR1, ETV1, ETV3, ETV5, EVI5L, EXOC6B, EXT1, EYA1, F3, FAM114A1, FAM168A, FAM227A, FAM234A, FAM43A, FAM76B, FASTK, FAT3, FBXO10, FBXO28, FBXO30, FBXO32, FBXO36, FBXO48, FBXO8, FBXW11, FGF6, FHAD1, FHIP1A, FHL5, FIBIN, FICD, FKBP15, FLNC, FMR1, FNBP1L, FNDC3A, FNDC3B, FOSB, FOSL2, FOXD4, FOXD4L1, FOXD4L3, FOXD4L6, FOXF2, FOXP1, FOXP2, FRAS1, FRK, FRMD6, FRMPD2, FRS2, FURIN, FUT9, FXR1, FZD3, FZD4, FZD6, G2E3, G3BP2, G6PC2, GABARAPL1, GAREM1, GATAD2B, GDA, GET3, GGA1, GHR, GIGYF1, GINS3, GIT2, GJA1, GLCCI1, GLIS2, GLRA3, GLTP, GMFB, GNAQ, GNPTG, GOLGA3, GPBP1, GPCPD1, GPR137B, GPR137C, GPR153, GPR155, GRAMD1B, GRB10, GRIN2A, GRK6, GRM4, GRSF1, GSC, GSKIP, GTF2A1, GTF2H1, GULP1, HAPLN4, HARS1, HBP1, HCFC2, HDAC4, HDAC7, HDGFL3, HECW2, HEG1, HEY2, HGF, HHIP, HIC1, HIF1A, HIP1, HIPK1, HIPK3, HK2, HLF, HNRNPA1, HNRNPD, HNRNPF, HNRNPU, HNRNPUL1, HNRNPUL2, HOMER1, HOXA5, HOXA9, HOXD1, HOXD4, HPRT1, HRK, HS2ST1, HS3ST5, HS6ST3, HSPA4L, HSPBAP1, HYCC2, ID2, ID4, IGF1, IGF1R, IGF2R, IGFBP3, IGFBP5, IGSF10, IGSF3, IL1R1, IL1RAP, IL1RAPL1, IL25, IL6ST, ILDR1, IMPDH1, INHBA, INHBB, INO80, INO80D, INSIG1, IREB2, IRX4, ITCH, ITGA11, ITGA2, ITGA6, ITGB3, ITGB8, ITPKB, ITPRIPL2, ITSN1, IVNS1ABP, JADE1, JAKMIP1, JARID2, JAZF1, JCAD, KALRN, KAZN, KBTBD8, KCNA4, KCNH5, KCNJ2, KCNJ6, KCNK10, KCNQ5, KCNS2, KCNV1, KCTD16, KDM2A, KDM2B, KDM6A, KIAA1217, KIAA1671, KIAA2013, KIF13A, KIF13B, KIF1B, KIF3A, KIT, KLF10, KLF12, KLF13, KLF2, KLF6, KLF7, KLHL11, KLHL17, KLHL20, KLHL28, KLHL3, KLHL42, KMT2D, KPNA3, KPNA4, KPNA6, KRAS, L3MBTL3, LAPTM4A, LCLAT1, LDAF1, LDLR, LDOC1, LEMD3, LEPROTL1, LGALSL, LHX9, LIF, LIMCH1, LIMD2, LIN28B, LIN9, LLGL2, LONRF1, LONRF3, LPP, LRCH1, LRIG1, LRP11, LRP12, LRRC40, LRRK1, LRRTM2, LSAMP, LSM12, LUZP1, LVRN, MACF1, MACIR, MAGI2, MAML1, MAP1B, MAP2K3, MAP3K1, MAP3K12, MAP3K2, MAP3K20, MAP4K3, MAPK14, MAPK6, MAPK8, MAPRE2, MARCHF1, MARCHF2, MARK2, MB21D2, MBD2, MBD6, MBNL1, MBNL2, MBNL3, MDM4, MECOM, MECP2, MED12L, MED13, MED13L, MED26, MEF2A, MEF2C, MEMO1, MEX3A, MFAP3L, MFSD6, MGAT5, MIB1, MICAL2, MID1, MID1IP1, MIER1, MIER3, MIGA2, MINK1, MIPOL1, MLEC, MLLT10, MLLT6, MMGT1, MMP15, MN1, MOB1B, MON2, MOSMO, MPPED2, MPRIP, MPZL1, MPZL3, MRPL17, MRTFB, MSI2, MSMO1, MTARC1, MTDH, MTF2, MTHFD2, MTMR10, MTMR12, MTMR9, MXD1, MYBL1, MYCN, MYLIP, MYPN, MYT1L, NAALADL2, NACC1, NACC2, NALF1, NANP, NAV3, NBEA, NBEAL2, NCALD, NCF1, NCKAP5, NDNF, NEDD4, NEK10, NEK9, NEUROD1, NEUROD4, NEUROG1, NF1, NFATC2, NFIA, NFIB, NFIC, NGDN, NHS, NHSL2, NKAPD1, NKRF, NKX6-1, NLK, NME7, NMT2, NOCT, NOL4, NPAS2, NPAS3, NPEPL1, NPTN, NR1H3, NR3C2, NRARP, NRBF2, NRBP1, NRDC, NRK, NT5C1A, NUFIP2, NUP54, ONECUT1, ORC2, OSBPL10, OSBPL6, OTUD1, OTUD7B, PACS1, PAK6, PALB2, PARM1, PATL1, PAX6, PCDH1, PCDH10, PCDH12, PCDHA1, PCDHA10, PCDHA11, PCDHA12, PCDHA13, PCDHA2, PCDHA3, PCDHA4, PCDHA5, PCDHA6, PCDHA7, PCDHA8, PCDHA9, PCDHAC1, PCDHAC2, PCGF5, PCLAF, PDCD6, PDE4A, PDE5A, PDE7B, PDIK1L, PEX5L, PFN2, PGM2L1, PHACTR4, PHAF1, PHAX, PHF12, PHF13, PHF20, PHIP, PHLPP2, PHTF2, PI15, PIANP, PIK3C2A, PIK3CA, PIK3CB, PIK3R3, PIKFYVE, PIP5K1C, PITPNM2, PITX1, PKNOX1, PLAA, PLAG1, PLCB1, PLCL1, PLCL2, PLEKHA3, PLEKHG5, PLPPR1, PLPPR5, PLXDC2, PLXNA4, PLXNC1, PMEPA1, PNRC1, POLR3D, POSTN, POU3F2, POU4F1, PPARA, PPARGC1B, PPFIA2, PPIG, PPM1A, PPP1R12A, PPP1R13L, PPP1R15B, PPP2R5A, PPP2R5E, PPP4R4, PPP6R2, PPP6R3, PPTC7, PRC1, PRDM15, PRICKLE2, PRKAA1, PRKAA2, PRKACB, PRKAR2A, PRKX, PRR14L, PRRT3, PRUNE2, PSAP, PSD, PSD3, PTCHD4, PTEN, PTGES3, PTK2B, PTP4A1, PTPN14, PTPN21, PTPRD, PTPRG, PURG, PXDN, PXMP4, QKI, R3HDM2, RAB13, RAB18, RAB1A, RAB21, RAB23, RAB29, RAB2B, RAB33B, RAB34, RAB3B, RAB4A, RAB5B, RAB8B, RACGAP1, RAD23B, RAD51D, RAF1, RAI2, RALGPS1, RALGPS2, RAP1A, RAP1B, RAP2B, RAP2C, RAPGEF2, RAPGEF4, RAPGEF6, RAPGEFL1, RAPH1, RASGEF1A, RASGRF2, RASSF2, RASSF4, RBBP8, RBFOX2, RBM20, RBM8A, RBMS1, RBMS3, RCOR3, RDH12, REEP1, REEP3, RFX1, RFX4, RGL1, RGMB, RGP1, RHEBL1, RHOB, RIC3, RICTOR, RIMKLA, RIMS2, RIN2, RLIM, RNF11, RNF111, RNF130, RNF145, RNF167, RNF19A, RNF2, RNF216, RNF38, RNF44, ROBO2, ROR1, RORA, RORB, RPRD2, RPS6KA5, RRAGC, RRAGD, RRP8, RSL24D1, RTN1, RTN4RL1, RUNX1T1, RUNX3, S100PBP, S1PR1, SACK1D, SACK1F, SACK1G, SAMD4A, SAMD8, SAMTOR, SAR1B, SATB1, SBF2, SBNO1, SCN1B, SCN2A, SCN3A, SCN4B, SCN8A, SCOC, SCUBE3, SDC1, SEC22A, SEC61A1, SEC61A2, SEC63, SEL1L3, SEMA4C, SEMA6D, SEPTIN7, SERINC3, SESN3, SETD9, SFMBT1, SGCB, SGCD, SGIP1, SGK1, SGTB, SH3D19, SH3KBP1, SH3PXD2A, SH3RF3, SHC3, SHCBP1, SHTN1, SIK2, SIK3, SIN3B, SIPA1L1, SIX1, SKIDA1, SKIL, SLC16A7, SLC17A6, SLC24A3, SLC24A4, SLC25A12, SLC25A20, SLC25A34, SLC25A6, SLC26A4, SLC26A7, SLC27A1, SLC2A1, SLC2A4RG, SLC30A5, SLC30A7, SLC37A1, SLC38A1, SLC48A1, SLC49A4, SLC67A2, SLC6A11, SLC6A6, SLC6A8, SLC7A11, SLC8A1, SLC9A2, SLC9A6, SLITRK2, SLMAP, SMAD5, SMARCA2, SMARCD2, SMCR8, SMG1, SMIM12, SMOC1, SMURF1, SMURF2, SNIP1, SNPH, SNTG1, SNX17, SNX27, SOCS1, SOCS3, SOCS5, SOCS6, SOS2, SOWAHB, SOX12, SOX21, SOX4, SOX5, SOX6, SPART, SPATA2, SPATS2L, SPEN, SPHK2, SPOCK1, SPRY4, SPTSSA, SPTSSB, SPTY2D1, SRGAP3, SRPK2, SRSF6, ST3GAL5, ST8SIA4, ST8SIA5, STAM, STAM2, STAMBPL1, STK26, STK33, STK35, STK38, STK39, STON1, STOX2, STRN3, STX12, STX18, SULF1, SUN1, SUZ12, SV2A, SYBU, SYNCRIP, SYNM, SYNPO2, SYT1, SYT6, TAB3, TACC1, TAF4, TAFA1, TAOK1, TARS1, TBC1D12, TBC1D25, TBC1D8, TBCEL, TBK1, TBR1, TENT2, TENT5A, TENT5B, TESK2, TET3, TFCP2L1, TFDP2, TGFBR2, TGIF1, TGM2, TGM3, TGOLN2, THBS1, THRA, THRB, THSD7A, TIA1, TIPARP, TLN2, TMBIM6, TMEM106B, TMEM139, TMEM151B, TMEM167B, TMEM192, TMEM245, TMEM250, TMEM47, TMEM63B, TMEM64, TMEM65, TMEM70, TMEM87B, TNFAIP3, TNFRSF12A, TNFRSF1B, TNIP1, TNKS, TNPO2, TNRC6A, TNRC6B, TNRC6C, TOGARAM1, TOM1L2, TOR1AIP2, TOR1B, TP53INP1, TPCN1, TPRG1, TPRG1L, TRABD2B, TRAK2, TRAPPC10, TRERF1, TRIM23, TRIM33, TRPC3, TRPM6, TSC1, TSHZ3, TSPAN18, TSPAN2, TSPOAP1, TTC9, TTYH3, TUB, TXK, TXLNA, TXLNG, UBAP2L, UBE2D2, UBE2D3, UBL3, UBN1, UBN2, UBXN2B, UCP3, UGT8, UHMK1, UHRF2, ULK2, UNC13A, UNC93B1, USP12, USP13, USP14, USP32, USP33, USP49, USP6, USP8, VAMP3, VANGL1, VAPA, VAPB, VAT1L, VCF1, VGLL3, VGLL4, VKORC1L1, VMP1, VPS37A, VPS37B, VPS4B, VPS53, VSIG10, VSTM2B, VTI1A, WAC, WASF3, WBP1L, WBP2, WDFY2, WDFY3, WDR1, WDR20, WDR26, WDR44, WDR45B, WEE1, WIPF3, WNK3, WNT1, WNT10A, WNT3, WRNIP1, WSCD1, WWP1, XYLT1, YAF2, YES1, YIPF5, YIPF6, YTHDC1, YTHDF2, YY1, ZBTB10, ZBTB11, ZBTB14, ZBTB18, ZBTB20, ZBTB4, ZBTB46, ZBTB47, ZBTB7B, ZC3H10, ZDHHC18, ZDHHC2, ZDHHC23, ZDHHC7, ZER1, ZFAND5, ZFAND6, ZFP37, ZFP91, ZFPM2, ZFYVE26, ZFYVE9, ZHX3, ZIC5, ZMAT3, ZMYND11, ZNF217, ZNF367, ZNF445, ZNF516, ZNF521, ZNF609, ZNF644, ZNF70, ZNF704, ZNF710, ZNF711, ZNF800, ZNF804A, ZNF827, ZNF831, ZNRF1, ZNRF3, ZPLD1, ZRANB2

Column: 40104_2023_909_MOESM4_ESM.xlsx-bta-miR-26a-Ortholog_of_target_gene
Genes (937): A1CF, AAK1, ABCA1, ABCC4, ABHD2, ABHD5, ABI2, ABL2, ACAP2, ACBD5, ACER3, ACSL3, ACTR3, ACVR1C, ACVR2B, ADAM10, ADAM12, ADAM17, ADAM19, ADAM23, ADAM9, ADAMTS18, ADAMTS19, ADAMTS5, ADAT1, ADGRL1, ADM, ADRA1A, AFG1L, AGFG1, AGO1, AGPAT3, AGPAT5, AKAP7, AKIRIN1, ALDH5A1, ALX4, AMMECR1, AMOT, ANK2, ANKIB1, ANKRD11, ANKRD52, ANKRD63, ANKS1A, ANKS1B, AP5M1, APOOL, APP, ARF6, ARFGEF1, ARHGAP21, ARHGAP26, ARHGEF10, ARHGEF12, ARHGEF26, ARID2, ARID3A, ARK2N, ARL4C, ARL5B, ARMCX2, ARMH4, ARPC3, ARPP19, ARPP21, ART3, ASCC3, ASCL2, ASGR2, ASPN, ATAD2B, ATF2, ATG12, ATL3, ATOSB, ATP10A, ATP11C, ATP1A2, ATP1B4, ATP9A, ATPAF1, ATXN7, AURKA, AZI2, B4GALT1, BAK1, BAZ2B, BBX, BCLAF3, BCR, BFAR, BHLHE22, BHLHE40, BHLHE41, BICD2, BICRAL, BLOC1S2, BLTP3B, BMP2K, BOD1, BRAP, BRWD1, BRWD3, BTBD7, C15orf61, C2CD2L, C2CD5, CACNA1C, CACNA2D1, CACNB4, CAMK2A, CAMKK2, CAMSAP1, CAMSAP2, CAPN7, CAPZA1, CAPZB, CARM1, CARMIL1, CASD1, CASTOR2, CASZ1, CCDC171, CCDC28A, CCDC6, CCN2, CCND2, CCNJ, CCNL2, CCSER2, CD200, CDC73, CDH11, CDH2, CDH20, CDH4, CDH6, CDK13, CDK14, CDK2AP1, CDK5R1, CDK6, CDK8, CDKN1C, CDR2L, CEBPG, CELF1, CELF2, CEMIP2, CEP350, CEP41, CEP55, CHAC1, CHAF1A, CHD1, CHD5, CHFR, CHIC1, CHORDC1, CHST2, CHSY1, CILP, CIPC, CISD3, CKS2, CLASP2, CLIC4, CMTM4, CNIH1, CNNM2, CNR1, CNTN3, COL10A1, COL11A1, COL19A1, COL1A2, COL22A1, COL5A1, COMMD8, COPS7B, CORO1C, COX5A, CPEB2, CPEB3, CPEB4, CPPED1, CPSF2, CREBBP, CREBL2, CREBRF, CREBZF, CRLF3, CSNK1G1, CSTF2, CTDSP2, CTNNBIP1, CTNND2, CTTNBP2NL, CUL3, CYRIB, DAB2, DAPK1, DCAF7, DCBLD1, DCBLD2, DCDC2, DCLK1, DCUN1D1, DCUN1D3, DCUN1D5, DDR2, DDX17, DDX3X, DDX3Y, DENND5B, DEPDC1, DEPDC1B, DEXI, DGKH, DHX40, DIDO1, DLG4, DLG5, DMRT3, DMXL1, DNAAF6, DNAJA2, DNAJB5, DNAJC21, DNMT3A, DOCK11, DOCK4, DRAM1, DUSP5, DYRK1A, E2F7, EAF1, EDEM3, EDRF1, EIF3A, EIF4E, EIF4E3, EIF4EBP2, EIF4G2, ELAVL3, ENC1, ENOX1, EP300, EP400, EPB41L3, EPC1, EPC2, EPG5, EPHA2, EPHA5, EPHA7, EPS15, ERBB4, ERC2, ERLIN1, ERMP1, ERO1B, ESCO1, ESR1, ESRRG, ESS2, ETF1, ETNK1, ETV3, EVX2, EXOC8, EYA3, EZH2, FA2H, FAF1, FAM169A, FAM199X, FAM47E-STBD1, FAM53C, FBXL19, FBXL20, FBXO11, FBXO28, FBXO42, FBXO48, FBXW2, FGD1, FHIP1A, FIGN, FKBP3, FKBP5, FLVCR1, FNBP1, FNIP1, FOSL2, FOXN1, FOXP2, FRAT2, FRMD4B, FUBP1, FUT9, G3BP2, GALNT10, GALNT7, GAN, GATA4, GBP3, GDF11, GFI1, GJC1, GMDS, GMEB1, GMFB, GMNC, GNA13, GNPNAT1, GOLGA3, GPALPP1, GPC4, GPR161, GPR52, GPSM2, GRAMD1C, GRB10, GREB1L, GRHL3, GRIN2B, GRSF1, GSK3B, GTF2A1, HACD1, HAO1, HAPLN1, HAS2, HAS3, HECTD3, HECTD4, HGF, HIPK1, HMBOX1, HMGA1, HMGA2, HNRNPUL1, HOMER1, HOXA5, HOXA9, HOXC9, HOXD13, HOXD4, HPGD, HS3ST3A1, HS6ST1, HSPA13, HSPA4L, HSPA8, HTR2C, HUNK, ICE1, ICOS, IGF1, IGSF10, IGSF3, INHBA, INHBB, INSIG1, INSYN2B, INTS2, INTU, IPMK, IPO7, IPPK, ITGA5, ITGA6, ITGB8, ITPR1, ITPRID2, ITPRIP, JAG1, JAKMIP2, JARID2, KAZN, KBTBD8, KCNE4, KCNH7, KCNJ2, KCNK1, KCNN3, KCNQ4, KCTD16, KCTD20, KDM6A, KIAA0319L, KIAA0408, KIAA1549, KIAA1549L, KIAA2013, KIF21B, KLF10, KLF4, KLF7, KLHL11, KLHL15, KLHL18, KLHL24, KLHL42, KMT2C, KMT5A, KMT5C, KPNA2, KPNA3, KPNA5, KPNA6, KYAT3, LARP1, LARP4B, LEF1, LHFPL4, LHX1, LIFR, LIG3, LIMS1, LIN28B, LINGO1, LMAN1, LMBRD2, LNPEP, LNPK, LNX2, LONRF3, LOX, LOXL2, LPAR3, LRCH1, LSM11, LSM12, LYSET, MAB21L1, MAGI3, MAN2A1, MANEAL, MAP1A, MAP1B, MAP2, MAP3K2, MAP3K21, MAP3K9, MAP7, MAPK1IP1L, MAPK6, MARCHF11, MARK1, MAT2A, MATR3, MBD5, MDN1, MED13L, MEF2C, MEGF9, MEMO1, METAP1, MEX3B, MFAP3, MFAP3L, MFHAS1, MFN1, MIB1, MICAL3, MIER3, MITF, MKNK2, MLEC, MMP14, MMP16, MNAT1, MOB1A, MRAS, MREG, MSTN, MTARC1, MTCL3, MTDH, MTPN, MXI1, MYO5B, MYO9A, MYPOP, NAA15, NAB1, NABP1, NACC2, NAGPA, NAMPT, NAP1L5, NATD1, NAV1, NCAM2, NCEH1, NCOA4, NETO1, NEXMIF, NHS, NHSL1, NIPA1, NIPAL2, NIPBL, NKRF, NKX2-5, NLGN1, NLK, NOP9, NOVA1, NRAS, NRG2, NRIP1, NSD2, NSD3, NSF, NSUN3, NTN4, NUAK2, NUDT11, NUP153, NUP210, NUP50, NUS1, NWD2, NXPE3, OAF, ONECUT3, OSBPL11, OSBPL2, OSTM1, OTUD1, OTUD4, P2RY1, PAG1, PAIP2B, PAK1, PAK2, PALM3, PAN3, PARL, PATL1, PAWR, PAX5, PCDH18, PCGF3, PCGF5, PCNX1, PDCD10, PDE3B, PDE4B, PDE4D, PDHX, PEX13, PFDN4, PFKFB2, PFKFB3, PGM2L1, PGR, PGRMC2, PHAF1, PHAX, PHF20L1, PHF21A, PHF3, PHF6, PHLDB2, PHRF1, PHTF2, PI4K2B, PIAS1, PIGG, PIK3C2A, PIK3CB, PIK3R3, PIM1, PITPNC1, PLCB1, PLCXD3, PLEKHH1, PLOD2, PLXNA2, PMAIP1, POLR3G, POM121C, POU4F1, PPIG, PPM1H, PPP1CB, PPP1R15B, PPP1R3D, PPP2R2B, PPP3CB, PPP3R1, PPP4R1, PPP6C, PRKAA2, PRKAG2, PRKCD, PRKCQ, PRKG1, PRR5L, PTCHD1, PTEN, PTGS2, PTP4A1, PTPN13, PTPN3, PTPN4, PTPRD, PURA, PWWP2A, PXYLP1, PYGO1, RAB21, RAB31, RAB3IP, RAB5IF, RAD17, RANBP10, RANBP9, RAP1A, RAP1B, RAP2C, RASAL2, RASSF3, RBM12B, RBM20, RBM46, RBM47, RBMS1, RCBTB1, RCC1L, RCN1, RCN2, RCOR1, REEP3, REEP4, RESF1, REST, RFK, RFX3, RFX7, RGS17, RHOQ, RIMKLA, RLF, RLIM, RNF141, RNF150, RNF213, RNF215, RNF6, RORA, RPGR, RPRD2, RPS6KA6, RRP7A, RSPRY1, RTF1, RTN1, RWDD4, RYK, SACS, SALL1, SAMD12, SAMD8, SAR1B, SASS6, SBNO1, SCAMP1, SCML4, SCN5A, SCOC, SEC24A, SEMA6D, SENP5, SERBP1, SERP1, SERTAD4, SESN3, SFMBT2, SFXN1, SH3D19, SH3PXD2A, SH3RF1, SHC4, SHH, SHISA9, SHROOM3, SIKE1, SIRAL1, SIRAL2, SKP2, SLC10A4, SLC12A2, SLC16A10, SLC16A6, SLC17A6, SLC19A2, SLC1A1, SLC22A23, SLC24A2, SLC24A4, SLC25A16, SLC25A20, SLC25A37, SLC26A4, SLC26A9, SLC2A14, SLC2A3, SLC30A7, SLC33A1, SLC35A3, SLC35E2B, SLC38A2, SLC45A4, SLC4A4, SLC6A15, SLC6A6, SLC71A1, SLC9A2, SLCO5A1, SLITRK2, SMAD1, SMARCA5, SMNDC1, SMS, SNN, SNX30, SOCS4, SOCS5, SOCS6, SOCS7, SOX17, SOX5, SOX6, SPOCK2, SRCAP, SRGAP1, SRI, SRP19, SRSF10, SRSF11, ST3GAL6, ST8SIA4, STAC2, STK11, STK25, STK39, STK4, STMN1, STOX2, STRADB, STRBP, STT3B, STX7, STXBP5, STYX, SULF1, SUV39H2, SYNCRIP, SYT10, TAB2, TAB3, TAF13, TAF9B, TANC2, TAOK1, TASOR, TBC1D12, TBC1D13, TBC1D15, TBC1D30, TBC1D4, TBC1D8B, TBL1XR1, TBPL1, TCF12, TCF4, TCF7L2, TENT2, TENT5C, TESK2, TET1, TET2, TET3, TFAP2A, TFAP2C, TFAP2E, TGIF2-RAB5IF, THAP2, THRAP3, TIMCC, TLCD4, TM4SF18, TMC7, TMCC1, TMED10, TMEM123, TMEM135, TMEM178B, TMEM184B, TMEM200B, TMEM248, TMEM260, TMEM33, TMEM64, TMEM68, TMEM86A, TMOD1, TMPPE, TMTC3, TMX1, TNFRSF1B, TNFRSF21, TNKS2, TNPO1, TNRC6A, TNRC6B, TNRC6C, TP53INP1, TP53INP2, TPD52, TPPP, TRAF3, TRERF1, TRIB2, TRIM71, TRPC3, TRPC6, TRPM6, TRPS1, TRPV3, TSC22D2, TSC22D4, TSLIG3A, TSLIG3B, TSPAN14, TSPYL4, TTC13, TTC28, TTC9C, TUB, TWF1, TXNDC15, UBA2, UBA6, UBAC1, UBE2D1, UBE2E2, UBE2G1, UBE2K, UBE2QL1, UBE2W, UBE3A, UBE4B, UBN2, UBR1, UBR3, UBTD2, UBXN7, UCK2, UGGT1, UGT8, ULK1, ULK2, USF3, USP15, USP25, USP27X, USP3, USP37, USP53, USP9X, VANGL2, VDAC1, VGLL4, VMP1, VPS33A, VPS37B, VSIG10, WAPL, WIPF2, WNK1, WNK3, WWP2, XKR4, XPR1, YIPF4, YPEL1, YTHDF3, YWHAE, ZBTB10, ZBTB16, ZBTB18, ZBTB20, ZBTB37, ZBTB38, ZBTB39, ZBTB7C, ZC3H13, ZC3H7B, ZCCHC2, ZCCHC24, ZDHHC18, ZDHHC20, ZDHHC6, ZDHHC7, ZFC3H1, ZFHX3, ZFHX4, ZFP36L2, ZFX, ZFY, ZIC5, ZKSCAN1, ZKSCAN8, ZNF106, ZNF148, ZNF217, ZNF275, ZNF385B, ZNF410, ZNF451, ZNF462, ZNF516, ZNF598, ZNF608, ZNF652, ZNF710, ZNF80, ZNRF3, ZPR1, ZSWIM6
